Paper: PMC10829737
Source: Rummagene, which extracts columns of genes from supplementary tables. Genes are given as human symbols even where the study used another organism, and not in the table's order.

Column: mmc1.pdf-2-Unnamed_0; mmc2.pdf-32-Unnamed_0
Genes (28): CCDC80 TLE5 ARHGAP15 CABLES1 PLIN2 ADAMTS9 EPHX4 CD248 ANGPTL4 CASP4 ADCY4 ADAMTS1 ATOX1 CCND3 ACOX2 ADA ANPEP CCDC8 CCDC3 CAPG ARHGAP27 AFAP1L2 BCL6B ADM AQP1 ADAMTS4 A2M ANGPT2

Column: mmc1.pdf-2-Unnamed_1; mmc2.pdf-32-Unnamed_1
Genes (37): EPAS1 CLDN5 CLIC6 DENND3 CST3 EMP1 CDC42EP4 DPT EPHA2 ARAP3 EFNB1 CRIP1 CLEC14A CFLAR CYTL1 EGFLAM DDAH2 CEBPB CPXM1 CDH5 DLL4 CD36 CFB COL4A1 UBALD2 DCTN2 EDN1 DUSP22 DBN1 ARHGAP31 CPXM2 CTSK ENG CDCA7L CLIC3 CYGB EFHD1

Column: mmc1.pdf-2-Unnamed_2; mmc2.pdf-32-Unnamed_2
Genes (27): CALHM2 HSPA12B FNDC4 GSTM4 HIGD1B GJA4 ADGRG1 FCGRT GATA2 FZD10 GPR4 FZD4 HIP1 TAMALIN GFRA2 GPR68 GGA2 GUCY1A1 FAM43A GADD45G FHL3 FLI1 FAM50B ADGRF5 GFOD1 FGD5 FXYD6

Column: mmc1.pdf-2-Unnamed_3; mmc2.pdf-32-Unnamed_3
Genes (38): PTGIS SELENOW SH3PXD2B RGS16 SERPING1 RGCC PTP4A3 RPL13A SLC39A11 ROBO4 RIN2 RBPMS2 SEMA6A SIGIRR SGSM2 SH3PXD2A PTPRE SH2D3C RHOJ SH3TC1 SLC25A5 SLCO2A1 SELENON SEMA4B SLC16A5 SMAD7 SASH1 RASIP1 S100A4 PTPRB SH3BGRL2 SLIT3 SLC2A3 SLC25A13 SELENBP1 SFRP4 RASL12 SERPINF1

Column: mmc1.pdf-2-Unnamed_4; mmc2.pdf-32-Unnamed_4
Genes (35): ZNF467 TSPYL5 LYVE1 ST6GAL1 TMEM119 TIPE1 THBD THBS4 TMEM176A TGFBI TCF7L1 TNFRSF14 TEAD2 SRF SYTL2 VEGFB UCHL1 STARD8 TBX2 SPHK1 ZNF154 SPRY1 VASH1 SOX18 ZDHHC14 TIMP3 SPARCL1 TEK STING1 EZR TRPV2 TIPE3 WFDC1 DENND2B SYTL4

Column: mmc1.pdf-4-Unnamed_0; mmc2.pdf-34-Unnamed_0
Genes (20): HNF4A STAT3 EZH2 CEBPA CEBPG SP3 SMARCA4 SIRT1 CEBPB ATF4 FOXA2 CTNNB1 SP1 EPAS1 RFXANK PPRC1 FOS NFKBIA JUN RELA

Column: mmc1.pdf-5-Unnamed_0; mmc2.pdf-35-Unnamed_0
Genes (36): BSDC1 ASMTL DEPP1 ATOH8 ALDH2 C5orf58 ADIRF BHLHA15 ANXA8L1 SEM1 BRMS1L CALD1 CAPN8 BMP8A BNIP3L CASKIN1 ARF1 ERG28 ACAT2 ASB14 ALG10 FAM241A ANTXR1 APPBP2 DNAAF9 ARL6IP5 ALDH5A1 ANKRD52 ATP2B4 ADIG ADRB3 BNIP3 ABHD12B C2CD2 ACOXL ATG9A

Column: mmc1.pdf-5-Unnamed_1; mmc2.pdf-35-Unnamed_1
Genes (31): CLDN7 CLEC12A EID1 BICDL2 CD99 DDIT4 CTSK DHCR7 DEFB1 CST9 COL5A1 EIF4EBP2 CYSTM1 CCL4L2 CTXN1 CTRL DTNA CXCL5 DMRTC1B EFNB3 CD164 ELK3 CHCHD2 CGB8 CREBL2 CLEC3B ENG CCDC185 DLX2 CFL2 CREBRF

Column: mmc1.pdf-5-Unnamed_2; mmc2.pdf-35-Unnamed_2
Genes (33): FN1 EPAS1 GALNT1 FMOD IGFBP3 FOXD4L5 HYOU1 GFRA2 GM2A HRCT1 HIPK3 FDFT1 ESM1 FOXJ1 GADD45B ID1 HSD17B1 FGF19 FARP1 HSDL1 GPR180 FBXL22 H4C9 ERLIN2 HACE1 FOXH1 FKBP6 GOLGA8S HGSNAT ERRFI1 GJA8 HS2ST1 HEG1

Column: mmc1.pdf-5-Unnamed_3; mmc2.pdf-35-Unnamed_3
Genes (26): RARB RAB3B RNF38 RABAC1 SLC6A19 SP4 SPATA22 QKI SEC14L6 SLFNL1 SNAI1 RCC2 SNAP25 SETBP1 SLC7A1 RNF187 SLC51A SEPTIN10 RNF39 SCD5 RFX3 CPLANE2 SEMA4F RNASE3 RIC1 RANBP3L

Column: mmc1.pdf-5-Unnamed_4; mmc2.pdf-35-Unnamed_4
Genes (29): STEAP1B ZNF444 TIMP3 TRIM49B ST6GALNAC6 TMEM254 TPT1 SYPL1 TMEM245 ZNF449 ZNF16 TGFBR2 STAR ZDHHC6 TRAM1 TWF1 STRADB TOMM34 TMEM167A WDR27 ZNF175 TDO2 TGFBR3 VEGFA ZSCAN12 UGGT1 TGFBI TCAF2 SREBF2
